Gene lists read by software from the paper's tables and supplementary files (Rummagene). Names were converted to human gene symbols, whatever the organism studied; row order is not kept.

Genes (1205): AADAT AATF ABAT ABCA8 ABCF1 ABCF3 ABHD14B ABI1 ABL1 ABL2 ABR ABRAXAS2 ABTB1 ACAD10 ACADS ACAP1 ACAP2 ACBD6 ACBD7 ACCS ACTN2 ACTR1A ACTRT1 ACVR2B ACVRL1 ACY3 ADA2 ADAD2 ADD2 ADH5 ADPRS ADRM1 ADSS1 AFAP1L2 AGFG1 AGPAT2 AHCYL1 AHI1 AHNAK2 AIF1 AIRIM AK2 AK6 AKAP14 AKNAD1 ALDH1A1 ALDH7A1 ALK AMDHD1 AMDHD2 AMOT AMOTL2 ANGPTL7 ANKHD1 ANKRD13A ANKRD17 ANLN ANPEP ANXA11 ANXA5 AP5Z1 APLF APOL3 APPL1 APPL2 ARFGAP3 ARGLU1 ARHGAP12 ARHGAP24 ARHGAP4 ARHGDIA ARID3A ARIH2 ARK2N ARL4C ARL8B ARL9 ARMC8 ARNT ASAH1 ASAP2 ASB9 ASCC2 ASGR1 ASIC2 ATE1 ATF1 ATP5IF1 ATP5PD ATP5PF ATP6AP1 ATP6V1B1 ATRAID BACC1 BAG2 BAG3 BAG5 BAIAP2 BAZ2B BBOF1 BBS10 BBS2 BCAP31 BCAS3 BCCIP BCL10 BCL2L11 BDH2 BEND5 BEX5 BHMT2 BIN1 BLOC1S5 BLVRB BLZF1 BNIPL BOP1 BORCS8 BRAF BRMS1 BTC BTN1A1 BTN3A3 BTNL9 C10orf88 C19orf44 C1QTNF9 C1orf116 C1orf159 C1orf94 C7orf25 C8orf34 C9orf72 C9orf78 CA2 CA3 CAAP1 CAB39 CACUL1 CACYBP CALCOCO1 CALM2 CALU CAMK1D CAMK2N2 CAMK4 CAMKV CAPRIN1 CARD14 CARD18 CARHSP1 CARS1 CASP1 CASP3 CASP4 CASS4 CAST CASTOR1 CASZ1 CAVIN4 CBLB CBR1 CBX1 CBX5 CCDC106 CCDC107 CCDC12 CCDC25 CCDC6 CCDC69 CCDC82 CCDC91 CCIN CCL3L3 CD2BP2 CD300LF CD40 CD44 CD68 CD84 CDC16 CDC25C CDC37 CDC37L1 CDC42EP3 CDC42EP4 CDC45 CDCA3 CDCA7L CDK2 CDK6 CDKAL1 CDKN1B CDKN2AIP CEACAM21 CEND1 CENPS CENPU CEP112 CEP72 CEP85 CEP97 CERS6 CFAP53 CFDP1 CGB3 CHAC2 CHAF1B CHCHD2 CHD2 CHGB CHID1 CHORDC1 CHUK CIAO1 CIAO2B CIAPIN1 CIMIP4 CITED1 CLCF1 CLDND2 CLEC10A CLMB CLTA CLTRN CLUL1 CMAS CNDP1 CNN3 CNOT7 CNTROB COG3 COIL COPB1 COPS2 COPS7A COQ6 CPA5 CPB1 CPSF3 CRADD CREB1 CRLF3 CRYBB2 CSDC2 CSF2 CSNK1G3 CSPP1 CSRNP3 CST2 CSTB CSTF1 CT47A11 CTBP2 CTDSP1 CTNNA1 CTRB1 CTTN CUTC CWC15 CWF19L2 CXCL9 CYP2C8 CYP4A11 CYP4F11 CYREN CYSRT1 DAB1 DAP DAPK1 DAZAP2 DBNDD2 DBNL DCAF11 DCAF15 DCAF7 DCAF8 DCPS DCTN2 DDHD2 DDI1 DDIT4 DDR2 DDX39A DDX4 DDX42 DENND1B DFFA DHDH DHPS DHRS4L2 DHRS7B DHX16 DIO1 DIXDC1 DLG3 DMPK DMTN DNAAF11 DNAAF4 DNAAF6 DNAI1 DNAJB6 DNALI1 DNM2 DNPH1 DOK1 DPH3 DPYSL5 DR1 DRC3 DRICH1 DSN1 DTD1 DTD2 DTNB DTWD1 DUSP3 DUSP4 DUSP7 DYDC1 DYNC1LI2 DYNLT1 DYRK1B EAF1 EBAG9 ECHDC1 EDA2R EEF1G EEF2 EEIG1 EEPD1 EFCAB14 EFS EIF1AY EIF2AK3 EIF2B5 EIF5 ELF5 ELMOD3 EMB EMCN ENC1 ENDOV ENKUR ENO2 ENOPH1 ENSA EPHA1 EPHA2 EPHA3 EPHA7 EPM2AIP1 EPS8L2 EQTN ERCC6L ERF ERGIC3 ERI1 ERICH5 ERICH6 ERMN ERO1B ETS2 ETV4 ETV5 EVI2A EVI5L EXD1 EXO1 FABP6 FABP7 FAM114A2 FAM13B FAM162A FAM168B FAM184A FAM194C FAM90A1 FAM9C FANCL FBP1 FBXO38 FBXO6 FBXO7 FBXW11 FCGR1A FCGR3A FGD6 FGFR1 FGL1 FHIP2A FHL3 FIP1L1 FKBP14 FLT3LG FLT4 FMNL1 FOXI1 FRMD8 FSD1 FSIP1 FUT1 FYTTD1 GABARAPL2 GAGE12G GAK GALNT12 GALNT3 GALNT7 GARIN2 GAS7 GATD1 GBE1 GBP4 GBP6 GCA GCDH GDI2 GFAP GFER GGH GID8 GIT2 GJA5 GJB4 GKN1 GLTP GLYR1 GMNN GNA11 GNG5 GNPTAB GOLGA4 GOLM2 GON7 GORAB GPATCH3 GPBP1L1 GPKOW GPT GRAMD1C GRHL1 GRK3 GRPEL1 GSDME GSTO2 GTF3C3 GTF3C5 GZMM HADH HAUS1 HAUS3 HCFC1R1 HCLS1 HDDC3 HEATR9 HESX1 HGS HINT1 HIP1R HIPK3 HLA-DQA1 HLCS HMG20A HNF1B HNF4A HOGA1 HOMER2 HOMER3 HPD HPGD HPRT1 HPS1 HSD11B1 HSD17B3 HSH2D HSPA9 HSPE1 HTN3 HYCC2 HYPK IAPP IARS2 ICOS IDH1 IDI1 IDI2 IFI35 IFI6 IFNA17 IFNGR2 IFT38 IFT54 IGF1R IGSF1 IKBIP IL1R2 IL20RB IL27 ILKAP ILRUN IMPA2 IMPDH1 INO80E INSR INTS11 INTU IPMK IPO5 IRAK4 IRF2 IRF3 IRF5 IRGC IZUMO1 JAG1 JAKMIP2 JAM2 JCHAIN JMJD6 JOSD2 JTB JUP KANK4 KANSL2 KANSL3 KASH5 KATNAL2 KCNA6 KCNAB2 KCNE4 KCNJ15 KCNRG KCTD10 KCTD15 KCTD7 KIAA0513 KIAA1143 KIAA1217 KIF3B KIF3C KLC2 KLHDC9 KLHL2 KLHL22 KLHL29 KLHL6 KLK13 KLRC1 KPNA1 KPNA2 KPNA5 KRT15 KRT20 KRT33B KRTAP26-1 LAD1 LAIR1 LAP3 LASP1 LCP2 LDB1 LDHA LDLRAD3 LETM2 LGALS3 LGALS3BP LGALS7 LIG3 LIMD1 LIMS1 LIN7A LMOD1 LRFN4 LRP10 LRRC1 LRRN4CL LST1 LUC7L2 LURAP1L LYSMD3 LYZL1 LZTFL1 MAGEA4 MAIP1 MAK16 MAN1A2 MAP2K3 MAP3K10 MAP3K11 MAP3K14 MAP3K2 MAP3K3 MAP3K7 MAP4 MAPK12 MAPRE1 MAPRE2 MARCHF10 MAT1A MAX MB MBIP MCAT MCC MEAF6 MEAK7 MECOM MED21 MED22 MED29 MED4 MED6 MED8 MEF2D MELTF MERTK MESD METAP2 MFAP1 MFAP3L MFF MFN1 MGAT4B MIF4GD MIGA2 MITD1 MKNK1 MLIP MLLT3 MMP8 MND1 MOB1A MOB1B MOB2 MPG MPHOSPH6 MPP1 MRAP MRPL28 MRPL42 MRPL52 MS4A15 MTCP1 MTHFR MTTP MTUS1 MUCL3 MUSTN1 MXD1 MYL6B MYLK MYLK3 MYO5C MYOG NAALADL2 NAB2 NADK NAP1L5 NAPG NCBP2 NCK2 NCOA4 NDE1 NDEL1 NDUFA11 NDUFA3 NDUFAB1 NDUFAF2 NECAB2 NECAP1 NECAP2 NECTIN3 NEK10 NEK2 NEK4 NEK9 NELFA NETO1 NEU4 NFKBIA NFKBID NFYB NGLY1 NINJ1 NIPAL1 NKAIN4 NLRP2 NME8 NMI NMNAT2 NOAZFP NOC2L NOL12 NOL4L NOPCHAP1 NR1D1 NR1H3 NR2C2AP NR4A1 NRBF2 NSG1 NSMCE4A NSRP1 NTS NUDC NUDT12 NUP133 NUP35 NUP50 NUP58 NVL OARD1 OAZ3 OCLN ODF2 ODF4 OGN OPTN OR10G8 ORAI2 OSBPL3 OSBPL8 OSBPL9 OTUB2 OTUD7B OXNAD1 OXSM P2RY2 P4HTM PABIR1 PACSIN2 PAFAH1B3 PAGE2 PAGE5 PAGR1 PAH PAIP2 PALS1 PANK3 PANK4 PAPOLA PARVA PBK PCDHB16 PCDHGC3 PCGF5 PCGF6 PCID2 PCLO PCMT1 PCP4 PCYT2 PDAP1 PDCD4 PDCD5 PDCL PDE12 PDE4A PDK4 PDPK1 PDRG1 PDXDC1 PDZD11 PDZD9 PDZK1 PECAM1 PELI3 PEX11A PFDN1 PFN1 PGAP4 PHC3 PHF20L1 PHLDA1 PHYKPL PIBF1 PICALM PICK1 PIGC PIGS PIK3CD PIP4K2A PIP4K2C PKIB PKLR PKM PKN1 PKNOX1 PLAAT1 PLAC8 PLCL2 PLD3 PLEKHG5 PLS3 PLSCR1 PLSCR3 PMEPA1 PNKP PNMA5 PNPLA3 PNPO PNPT1 POGZ POLD3 POLR2F POLR2M POLR3K POU2AF2 PPDPF PPDPFL PPIA PPIE PPIG PPIL1 PPIL2 PPIL3 PPM1L PPP1R17 PPP1R2 PPP1R2C PPP1R7 PPP1R8 PPP2R5D PPP2R5E PPP3CA PPT2 PPWD1 PRAP1 PRC1 PRELID1 PRH2 PRKAB1 PRKAB2 PRKAR2A PRKD2 PRKRA PRMT2 PRMT2IP PRMT6 PRMT8 PROK1 PRPSAP2 PRR16 PRRC1 PRRC2B PRRT2 PRUNE2 PSMB8 PSMC1 PSMC5 PSMC6 PSMD9 PSME1 PSME3IP1 PSPH PTCD3 PTCHD1 PTGR3 PTGS2 PTK2B PTMS PTPN2 PTPRA PVALB PWWP2B PYCR1 PYGL RAB3IL1 RABEP2 RAD18 RAD51AP1 RAD51D RALBP1 RALGPS1 RAN RANGAP1 RASGEF1B RASGRP3 RBM17 RBM38 RBP7 RBPJ RCOR3 RCSD1 RELL2 RFC5 RFX5 RGMA RGS10 RGS14 RGS18 RGS22 RHBDD1 RHBDD3 RHOXF2 RING1 RIOK1 RIOK2 RLIM RMDN3 RMI1 RNASE11 RNF113A RNF20 RNF208 RNF213 RNLS ROR2 ROS1 RPIA RPL22 RPL23A RPLP2 RPS6KA6 RPS6KB1 RPTOR RRP15 RSBN1L RSRC1 RSRC2 RSRP1 RTF1 RTKN RTKN2 RUFY3 RUNDC3B RUNX1T1 RXRB RYBP S100A7 S100B SAFB2 SAMD8 SARNP SARS2 SASH3 SCAMP2 SCAMP3 SCARB2 SCGB3A1 SCML1 SCN2B SEC13 SEC14L2 SEC23B SEC23IP SEC24C SECTM1 SEPHS1 SEPHS2 SEPTIN1 SEPTIN7 SEPTIN9 SERAC1 SERPINB3 SERPINB8 SERPINI2 SERTM1 SF3B3 SFR1 SFXN1 SGCD SH2D2A SH3BP2 SH3GLB1 SH3GLB2 SHMT1 SHTN1 SIGLEC6 SIK2 SIRT1 SKA3 SKAP1 SKAP2 SKIL SLC25A20 SLC25A27 SLC3A1 SLC6A13 SLC9B2 SLFNL1 SLITRK1 SLK SMAD1 SMAP1 SMIM8 SMN2 SMOC2 SMPD3 SNAP23 SNAP25 SNAP29 SNAP91 SNCA SNCAIP SND1 SNRPC SNX1 SNX19 SNX4 SNX6 SNX7 SNX9 SOCS2 SOHLH2 SORD SPAG9 SPATA19 SPATA32 SPATA7 SPC24 SPDEF SPDYA SPEM1 SPP1 SPSB1 SPSB2 SPSB4 SRCIN1 SRPK3 SRPX SRPX2 SRSF3 SSBP2 SSBP3 SSRP1 SSX3 ST3GAL3 STAMBP STARD3 STATH STAU1 STEAP3 STK17A STK24 STK3 STK31 STK33 STK4 STMN2 STN1 STRAP STX10 STX11 STX1B STX2 STX3 SUDS3 SUMF2 SUSD2 SWSAP1 SYCE1 SYCP3 SYDE1 SYNDIG1 SYP SYT16 SYTL2 TADA3 TAF6 TAFA4 TAFA5 TAGAP TANK TAOK3 TARBP2 TBC1D23 TBCC TCEAL2 TCEAL3 TCEAL5 TCEAL9 TCOF1 TCP11L2 TDG TEAD2 TEKT1 TEKT2 TEN1 TEPSIN TEX2 TEX44 TFAP4 TGFB1I1 TGIF2 THEM5 TIGD1 TIMCC TIMM8A TIPIN TLE3 TLE4 TMEM100 TMEM134 TMEM170A TMEM18 TMEM237 TMEM255B TMEM263 TMEM270 TMEM31 TMEM92 TMEM98 TMOD1 TMOD2 TMOD3 TMOD4 TMSB10 TMSB15A TMSB4Y TNFAIP8 TNIP1 TNNC1 TOM1 TOM1L2 TOX2 TPPP TRAPPC12 TRDMT1 TRIB2 TRIM17 TRIM21 TRIM62 TRIP10 TSC22D1 TSC22D3 TSGA10 TSKU TSLIG2 TSPY2 TSSC4 TSSK1B TTBK2 TTC12 TTC38 TTK TTLL2 TTPAL TUBE1 TULP3 TWF1 TXN2 TYMS TYW1 UBAC1 UBE2E1 UBE2J2 UBE2L6 UBE2R2 UBE2S UBE2V1 UBOX5 UBQLNL UBR3 UBTD2 UBXN6 UNC5CL USF1 USH1C USO1 USP14 USP45 USP47 VAMP1 VAMP2 VAPA VAPB VAT1L VBP1 VHL VMP1 VPS33B VPS36 VPS52 VSIR WASHC2C WASL WEE1 WFDC11 WTAP WWC2 XPO5 YAE1 YME1L1 ZBED1 ZC3HC1 ZCCHC8 ZFYVE19 ZFYVE27 ZFYVE28 ZG16B ZHX2 ZKSCAN7 ZMYM3 ZMYM5 ZNF174 ZNF207 ZNF414 ZNF688 ZNF695 ZSCAN18 ZXDC ZZZ3
Column: mmc9.xlsx-S8-Unnamed_14

Genes (415): AATF ABAT ABHD6 ABLIM1 ACAD8 ACOT8 ACP1 ACRV1 ACTL7B ACVR1B ADAMTSL1 ADARB1 ADCK1 ADH1B ADH7 ADPRH AGPAT4 AIF1 AKR1C1 AKR1C3 AMT ANAPC4 ANKS6 ANPEP ANXA7 AP1AR AP4S1 APOL6 AQP1 ARHGEF1 ARL4D ARL6 ASAH1 ASB8 ASF1B ASPSCR1 ATP5F1A ATP5PO AXL BAZ2B BCCIP BET1L BORCS5 BPHL BPI BPIFB1 BUB3 C16orf86 C1orf162 C5AR2 C9orf43 C9orf72 CA9 CAB39L CABP4 CABP7 CAND1 CAPRIN1 CAPZA3 CARNMT1 CCDC126 CCDC89 CCL17 CCL22 CCL27 CCNB1IP1 CCT7 CCT8 CD40 CDC40 CDC42SE1 CDC45 CDCA8 CDIN1 CDK2 CDK20 CDK2AP2 CENPQ CENPX CEP57 CLEC10A CLTB CMTR2 CNBP COPE COQ6 CORO1C CPA1 CPB1 CPED1 CSDC2 CSN3 CSNK1G2 CTC1 CTRB1 CUL1 CXCL2 CYP4A11 DCAF5 DCTN2 DCTN3 DDB1 DDX6 DEGS1 DGKG DGUOK DHX32 DNAJC4 DPH6 DPYSL4 DYRK3 ECH1 ECI2 EGFL8 EMP3 ENTPD1 ENTREP3 EPB41L1 ERO1B EXOSC8 F8 FAM162A FAM194C FAM50A FBXL12 FGF1 FGF18 FGFBP2 FGFR3 FLCN FLII FNDC8 FRS3 FST FUT1 FUZ GATD3 GDE1 GDPD3 GFOD1 GIP GLYR1 GMPR GNAT2 GOSR2 GPN3 GPR31 GSDMD GSK3A GSTA1 GSTA2 GSTM3 GTSF1 H2BC5 HAGHL HAPLN1 HCFC1R1 HDAC10 HDAC4 HDAC9 HEMK2 HMCES HMGN1 HOATZ HPF1 IAPP IDH1 IFNA2 IFNA5 IFNK IFT81 IGSF10 IL15 IL17RB IL17RE IL1R1 IL23A IL24 IL25 IL27 IL9 INIP INKA1 INO80E INPP5K INTS4 IPO5 JADE1 KASH5 KCNA6 KCTD13 KEL KIAA0825 KIAA0930 KLK9 KRT15 KYAT1 LARP4 LARP7 LDHC LHFPL4 LIMS1 LIPG LMNA LPCAT2 LRRC14 LRRC39 LYZL1 LYZL6 MACROH2A1 MAP1LC3A MAP3K20 MAPK12 MARCHF10 MBP MECR MISO1 MMAB MMP13 MOB3C MPG MPPE1 MRPL47 MRPS16 MRPS24 MTA3 MTFR2 MTMR2 MTRF1 MTURN MYOT NAA25 NABP1 NAPA NAT2 NAT8 NAXE NDUFA1 NDUFB6 NDUFS2 NDUFV2 NECAP2 NEK1 NEK9 NELFE NFS1 NIF3L1 NIM1K NINJ1 NME2 NME5 NOAZFP NPM2 NT5DC1 OLFM1 OMD P4HB PABPC3 PAH PANK1 PARD6B PARVG PASK PCCB PCDHA2 PCMT1 PCNA PDE7B PDE9A PDZD7 PEMT PEX1 PEX19 PEX7 PHF21B PHYHD1 PHYHIP PI15 PLA2G7 PLEKHA3 PMCH PNKP POFUT2 POLL POMK POP7 PPHLN1 PPIA PPP1R16A PPP2R2B PPWD1 PRAC1 PRCP PRKAR2A PRKRIP1 PROZ PRRX1 PSMB2 PSMB8 PSMC4 PSMD9 PTCD3 PTGS2 PTMS PTPN6 PUSL1 PXDC1 PXMP4 RAB10 RAB1B RAB24 RAB39A RAB5IF RAD51 RALGPS1 RBM41 RDH12 RECQL5 REEP6 REM1 RGS2 RGS3 RHBDD1 RPS12 RPS25 RPS27L RPS6KA4 RPS6KB2 RRAGC RSBN1L RTBDN SARS2 SCML4 SCNM1 SCYL2 SERP1 SERPINA10 SERPINB10 SF3B4 SFXN3 SH2D2A SH3RF2 SIRT1 SIRT5 SLAIN1 SLC13A3 SLC41A3 SLC48A1 SLC50A1 SLC7A6OS SNF8 SNRPB2 SPANXC SPSB4 SPZ1 SRPK1 SRSF5 SSPN SSX4 ST6GALNAC3 STAC3 STK32B STON1 STX7 SURF2 TAFA5 TARDBP TBC1D26 TBC1D7 TBCB TC2N TCL1B TGM2 THAP4 THEM5 TIMD4 TIMM23 TK1 TLL1 TM2D2 TMEM177 TMEM270 TNFSF14 TOMM20 TOMM40L TP53TG3 TRABD TRIM17 TRIM65 TSBP1 TSPAN31 TSSK1B TTC16 TUBA3D TUBG1 UBQLNL UMOD VASH1 VKORC1L1 VWF WDFY4 WDR73 WDR88 WDR89 XIAP XPO5 YME1L1 ZFAND3 ZFC3H1 ZFYVE21 ZKSCAN1 ZNF18 ZNF24 ZNF688 ZXDC
Column: mmc9.xlsx-S8-Unnamed_16

Genes (142): AATF ABAT ADCK1 ADH1B ADH7 ADPRH AIF1 AKR1C1 AKR1C3 AMT ANAPC4 APOL6 AQP1 ARHGEF1 ASPSCR1 ATP5F1A BAZ2B BCCIP BORCS5 BPHL BUB3 C5AR2 C9orf72 CAB39L CABP4 CAND1 CAPZA3 CARNMT1 CCDC126 CDC45 CDCA8 CDK2 CDK20 CENPQ CENPX CEP57 CLEC10A CPA1 CPED1 CSDC2 CSNK1G2 CTC1 CUL1 CXCL2 DDB1 DEGS1 DPYSL4 ENTPD1 EPB41L1 GATD3 GDE1 GDPD3 GIP GLYR1 GMPR GNAT2 GOSR2 GPN3 GPR31 GSK3A H2BC5 HAPLN1 HCFC1R1 HDAC4 HMCES IDH1 IL1R1 IL27 INIP INO80E INTS4 KCNA6 KEL KYAT1 LARP7 LDHC LPCAT2 LRRC39 LYZL1 MACROH2A1 MAPK12 MISO1 MTA3 MYOT NABP1 NAPA NAT2 NDUFS2 NECAP2 NEK9 NELFE NIF3L1 NIM1K NT5DC1 P4HB PARD6B PARVG PCDHA2 PCMT1 PDE7B PEX1 PEX19 POMK PPIA PPP1R16A PPP2R2B PPWD1 PRKAR2A PSMB8 PSMC4 PSMD9 PTCD3 PTMS PTPN6 RBM41 RPS25 RRAGC RSBN1L SCYL2 SERP1 SERPINA10 SERPINB10 SF3B4 SLC13A3 SNF8 SNRPB2 SPSB4 SSPN TOMM40L TRABD TUBA3D UBQLNL UPP1 VWF WDR73 WDR89 XIAP YME1L1 ZFAND3 ZKSCAN1 ZNF18 ZNF688
Column: mmc9.xlsx-S8-Unnamed_17

Genes (274): ABHD6 ABLIM1 ACAD8 ACOT8 ACP1 ACRV1 ACTL7B ACVR1B ADAMTSL1 ADARB1 AGPAT4 ANKS6 ANPEP ANXA7 AP1AR AP4S1 ARL4D ARL6 ASAH1 ASB8 ASF1B ATP5PO AXL BET1L BPI BPIFB1 C16orf86 C1orf162 C9orf43 CA9 CABP7 CAPRIN1 CCDC89 CCL17 CCL22 CCL27 CCNB1IP1 CCT7 CCT8 CD40 CDC40 CDC42SE1 CDIN1 CDK2AP2 CLTB CMTR2 CNBP COPE COQ6 CORO1C CPB1 CSN3 CTRB1 CYP4A11 DCAF5 DCTN2 DCTN3 DDX6 DGKG DGUOK DHX32 DNAJC4 DPH6 DYRK3 ECH1 ECI2 EGFL8 EMP3 ENTREP3 ERO1B EXOSC8 F8 FAM162A FAM194C FAM50A FBXL12 FGF1 FGF18 FGFBP2 FGFR3 FLCN FLII FNDC8 FRS3 FST FUT1 FUZ GFOD1 GSDMD GSTA1 GSTA2 GSTM3 GTSF1 HAGHL HDAC10 HDAC9 HEMK2 HMGN1 HOATZ HPF1 IAPP IFNA2 IFNA5 IFNK IFT81 IGSF10 IL15 IL17RB IL17RE IL23A IL24 IL25 IL9 INKA1 INPP5K IPO5 JADE1 KASH5 KCTD13 KIAA0825 KIAA0930 KLK9 KRT15 LARP4 LHFPL4 LIMS1 LIPG LMNA LRRC14 LYZL6 MAP1LC3A MAP3K20 MARCHF10 MBP MECR MMAB MMP13 MOB3C MPG MPPE1 MRPL47 MRPS16 MRPS24 MTFR2 MTMR2 MTRF1 MTURN NAA25 NAT8 NAXE NDUFA1 NDUFB6 NDUFV2 NEK1 NFS1 NINJ1 NME2 NME5 NOAZFP NPM2 OLFM1 OMD PABPC3 PAH PANK1 PASK PCCB PCNA PDE9A PDZD7 PEMT PEX7 PHF21B PHYHD1 PHYHIP PI15 PLA2G7 PLEKHA3 PMCH PNKP POFUT2 POLL POP7 PPHLN1 PRAC1 PRCP PRKRIP1 PROZ PRRX1 PSMB2 PTGS2 PUSL1 PXDC1 PXMP4 RAB10 RAB1B RAB24 RAB39A RAB5IF RAD51 RALGPS1 RDH12 RECQL5 REEP6 REM1 RGS2 RGS3 RHBDD1 RPS12 RPS27L RPS6KA4 RPS6KB2 RTBDN SARS2 SCML4 SCNM1 SFXN3 SH2D2A SH3RF2 SIRT1 SIRT5 SLAIN1 SLC41A3 SLC48A1 SLC50A1 SLC7A6OS SPANXC SPZ1 SRPK1 SRSF5 SSX4 ST6GALNAC3 STAC3 STK32B STON1 STX7 SURF2 TAFA5 TARDBP TBC1D26 TBC1D7 TBCB TC2N TCL1B TGM2 THAP4 THEM5 TIMD4 TIMM23 TK1 TLL1 TM2D2 TMEM177 TMEM270 TNFSF14 TOMM20 TP53TG3 TRIM17 TRIM65 TSBP1 TSPAN31 TSSK1B TTC16 TUBG1 UMOD VASH1 VKORC1L1 WDFY4 WDR88 XPO5 ZFC3H1 ZFYVE21 ZNF24 ZXDC
Column: mmc9.xlsx-S8-Unnamed_18

Genes (347): A2ML1 ABHD12B ABLIM1 ACP3 ACTL7B ACYP1 ADAT3 ADH1B AHSA1 AIFM2 AIRIM ALCAM ALDH2 ALG14 ALOX12 ANGPTL5 ANKRD45 AP5Z1 AQP9 ARMC10 ARMC2 ARPC1B ATP2C1 ATP5MF ATP6V0C ATPAF2 AZIN1 B2M B4GALT7 BLVRA BPHL BRAF BRSK1 C16orf86 C17orf58 C19orf53 C19orf73 CA9 CCDC12 CCDC28B CCNB2 CD302 CD36 CD55 CDCA7 CDCA8 CDK18 CDK2 CDKL5 CDKN2B CEACAM6 CENPL CFAP20 CFAP410 CGRRF1 CHAC2 CHCHD3 CHEK1 CIRBP CLDND1 CLEC2B CLMB CNEP1R1 COX15 COX6C COX7A1 CPB1 CPLX1 CPLX2 CPNE6 CSF2RA CSRP1 CTDNEP1 CXCL3 CYP2R1 DBNDD2 DCDC2 DCTD DCXR DHRS1 DIABLO DIRAS1 DLX1 DNAJB8 DNAJC4 DOK6 DOLPP1 DPYSL2 DYNLRB1 DYNLT2B ECH1 EDN3 EIF5A ELOVL2 ENKD1 ERAL1 ERF EXOSC1 FABP3 FAM194C FANK1 FBXO21 FBXO36 FBXO6 FBXW4 GABARAPL2 GCC1 GDAP1 GJA5 GJB4 GJB6 GLIPR2 GLRX GLRX2 GLRX5 GNAI2 GPS1 GRB10 GSTM5 H2AC20 HDGFL3 HIPK2 HMGN2 HMOX1 HOATZ HOXA1 HOXC6 HPCAL4 HPS3 HTR1E HUWE1 IFNA5 IFT70A IGSF21 IL15 IL17RE IL1R1 IL37 IL9 ISCA2 ITCH ITK JAG1 KCNAB2 KCTD10 KCTD14 KEAP1 KIR2DL3 KLHL2 KLHL23 KLHL9 KRIT1 LAPTM4A LCE3D LDAH LGALS1 LMO2 LY6E LYZL2 MAGOH MAP2K6 MAP3K13 MDH1 MEAF6 MECR MEOX1 MERTK MEST METTL27 MGST2 MINK1 MLLT6 MOB3C MORN1 MPC2 MRPL11 MRPS2 MS4A6E MT1B MTA3 MTG1 MTOR NABP1 NAE1 NARS2 NCAPH2 NDP NECTIN1 NEK7 NFKBID NFU1 NINJ1 NLRP2 NMNAT2 NMT1 NSRP1 NUP62CL OGA OLA1 ORM1 ORMDL3 OTULIN P2RX6 PABIR3 PAH PARS2 PATL1 PDSS2 PDZD9 PGM2 PHYKPL PIGC PKM PKNOX2 POU2AF2 PPDPFL PPM1L PPP4R4 PRDX3 PRKACA PRKCE PRMT8 PRNP PROK1 PRR23E PSMC5 PSMD7 PSMG1 PTP4A2 PTRH2 RAB13 RAB40B RAB5C RAB8B RASA1 RASL12 RBP2 RECQL RECQL5 REXO2 REXO5 RFWD3 RHEBL1 RIGI RNF208 RNF4 RPP25L RPS20 RPS6KA1 RSRC2 RUFY4 SCML4 SCPEP1 SDCBP SDHAF2 SEC14L2 SEPTIN12 SERF1A SERPINF1 SF1 SGCD SH3TC1 SKP1 SLAIN1 SLC22A23 SLC39A1 SLC71A2 SMARCD1 SMIM8 SMNDC1 SMYD2 SNAPIN SNRNP35 SOCS2 SPACA9 SPATS2 SPC24 SPDYA SPINK14 SPP1 SPSB2 SPSB4 STARD4 STAT4 STAU1 STING1 STK39 STOML2 STX11 STXBP1 STYX SUB1 SULT1B1 TAFA3 TALDO1 TAOK2 TBC1D22B TCP10L TEPSIN TERF1 TEX30 TFAP4 TFPI TIGD1 TIMM8B TLE6 TMA16 TMA7 TMED10 TMEM100 TMEM167A TMEM182 TMPRSS5 TNFSF18 TOMM40L TPGS2 TPM4 TPMT TPRA1 TRIM43 TRMU TSSK1B TUFM TULP2 TYMS UBA6 UBD UBQLNL UBR2 UCK2 ULBP1 UQCR11 UROS USP3 VAPB VNN1 VRK3 WDR25 WDR45B XIAP YPEL1 YWHAZ ZG16B ZMAT4 ZNF414 ZNF616 ZZZ3
Column: mmc9.xlsx-S8-Unnamed_20

Genes (160): A2ML1 ABHD12B ACP3 ACYP1 ADAT3 AHSA1 AIRIM ALOX12 ANGPTL5 ANKRD45 ARPC1B ATP5MF ATP6V0C AZIN1 BLVRA BPHL BRAF C17orf58 C19orf73 CCDC28B CD302 CDCA8 CDKL5 CDKN2B CENPL CFAP20 CFAP410 CGRRF1 CHAC2 CLEC2B CLMB CPLX1 CPLX2 CPNE6 CSRP1 CXCL3 DCXR DIABLO DIRAS1 DLX1 DNAJB8 DPYSL2 DYNLT2B EDN3 EIF5A ERAL1 EXOSC1 FABP3 FANK1 FBXO21 FBXW4 GABARAPL2 GDAP1 GJB4 GLRX5 GPS1 H2AC20 HDGFL3 HIPK2 HPCAL4 HUWE1 IGSF21 IL1R1 IL37 ISCA2 ITK KCTD14 KEAP1 KLHL2 KLHL23 KLHL9 LCE3D LGALS1 LMO2 MAP3K13 MERTK MEST MINK1 MLLT6 MRPL11 MT1B MTA3 MTOR NABP1 NDP NECTIN1 NEK7 NFU1 NMT1 NUP62CL OLA1 OTULIN P2RX6 PARS2 PGM2 PKM PPP4R4 PRKACA PRNP PSMG1 PTP4A2 PTRH2 RAB5C RAB8B RASL12 RECQL RECQL5 REXO5 RNF208 RNF4 RPP25L RPS20 RPS6KA1 SERPINF1 SGCD SKP1 SLC22A23 SLC71A2 SMARCD1 SMNDC1 SPACA9 SPDYA SPINK14 SPP1 STAT4 STK39 STOML2 STYX SUB1 TAFA3 TAOK2 TCP10L TEPSIN TERF1 TLE6 TMA16 TMA7 TMED10 TMEM167A TMPRSS5 TOMM40L TPM4 TPMT TPRA1 TRIM43 TRMU TYMS UBA6 UBR2 UPP1 USP3 VNN1 VRK3 WDR25 WDR45B XIAP YPEL1 YWHAZ ZMAT4 ZNF616
Column: mmc9.xlsx-S8-Unnamed_21

Genes (188): ABLIM1 ACTL7B ADH1B AIFM2 ALCAM ALDH2 ALG14 AP5Z1 AQP9 ARMC10 ARMC2 ATP2C1 ATPAF2 B2M B4GALT7 BRSK1 C16orf86 C19orf53 CA9 CCDC12 CCNB2 CD36 CD55 CDCA7 CDK18 CDK2 CEACAM6 CHCHD3 CHEK1 CIRBP CLDND1 CNEP1R1 COX15 COX6C COX7A1 CPB1 CSF2RA CTDNEP1 CYP2R1 DBNDD2 DCDC2 DCTD DHRS1 DNAJC4 DOK6 DOLPP1 DYNLRB1 ECH1 ELOVL2 ENKD1 ERF FAM194C FBXO36 FBXO6 GCC1 GJA5 GJB6 GLIPR2 GLRX GLRX2 GNAI2 GRB10 GSTM5 HMGN2 HMOX1 HOATZ HOXA1 HOXC6 HPS3 HTR1E IFNA5 IFT70A IL15 IL17RE IL9 ITCH JAG1 KCNAB2 KCTD10 KIR2DL3 KRIT1 LAPTM4A LDAH LY6E LYZL2 MAGOH MAP2K6 MDH1 MEAF6 MECR MEOX1 METTL27 MGST2 MOB3C MORN1 MPC2 MRPS2 MS4A6E MTG1 NAE1 NARS2 NCAPH2 NFKBID NINJ1 NLRP2 NMNAT2 NSRP1 OGA ORM1 ORMDL3 PABIR3 PAH PATL1 PDSS2 PDZD9 PHYKPL PIGC PKNOX2 POU2AF2 PPDPFL PPM1L PRDX3 PRKCE PRMT8 PROK1 PRR23E PSMC5 PSMD7 RAB13 RAB40B RASA1 RBP2 REXO2 RFWD3 RHEBL1 RIGI RSRC2 RUFY4 SCML4 SCPEP1 SDCBP SDHAF2 SEC14L2 SEPTIN12 SERF1A SF1 SH3TC1 SLAIN1 SLC39A1 SMIM8 SMYD2 SNAPIN SNRNP35 SOCS2 SPATS2 SPC24 SPSB2 SPSB4 STARD4 STAU1 STING1 STX11 STXBP1 SULT1B1 TALDO1 TBC1D22B TEX30 TFAP4 TFPI TIGD1 TIMM8B TMEM100 TMEM182 TNFSF18 TPGS2 TSSK1B TUFM TULP2 UBD UBQLNL UCK2 ULBP1 UQCR11 UROS VAPB ZG16B ZNF414 ZZZ3
Column: mmc9.xlsx-S8-Unnamed_22

Genes (344): ABCF1 ACSM5 ACTRT1 ADH1B AIRIM ALB APEX2 APMAP APOBEC3H APPL1 ARHGAP12 ARHGEF5 ARL6IP1 ARMC7 ATP2C1 ATP5F1A AXL BAALC BCKDK BEND5 BGN BLVRB BST1 BTC C16orf86 C18orf54 C8A C9orf43 CACNB1 CAPN10 CAPN2 CAPRIN1 CAPZA3 CARNMT1 CASP7 CAVIN4 CCDC32 CCDC42 CCT6B CD36 CD40 CD84 CDC23 CDC42SE1 CDC7 CDCA8 CDK2 CDKL5 CENPX CEP15 CHCT1 CHEK1 CHRAC1 CISD1 CKMT1B CLCF1 CLMB CNDP1 COA8 COLEC10 COPB1 CPB1 CPNE2 CSNK1E CSNK2A2 CSRP2 CTBP2 CTDSPL CTNNAL1 CTRB1 CTTN CXCL11 CXCL5 CYP2C8 CYP4A11 CYP4F11 DCAF4L2 DCAF5 DCTN6 DDB1 DDX4 DECR1 DHRS1 DIDO1 DNAJB14 DUSP26 DUSP4 DYNLRB1 EIF4E2 ELSPBP1 EPO ERAL1 F8 FCGR3A FHL5 FLCN FLT1 FUT1 GABARAPL2 GABRA3 GCC1 GCSAM GINS1 GJB4 GLIPR2 GLRX GNA11 GPS1 GRB7 GRIA2 GRK2 GSN GSTA2 GSTM5 GZMM H2AC6 H2BC1 H2BC21 H2BC5 H2BC9 HAS3 HAX1 HCCS HDGFL3 HLCS HMGN2 HOMER2 HOXA1 HRH1 HSD11B1 HSD17B10 HSD17B3 HSPA1L IARS2 ICOS IDH1 IFIT2 IFITM3 IFNA13 IFNA2 IL18BP IL18RAP IL36G IMPA1 INPP5K ITCH ITM2A JTB KCNA2 KCTD10 KEAP1 KIF20A KIFC3 KIR2DL3 KLHL2 KRIT1 KRTAP26-1 LCMT1 LGALS3 LIMS1 LIN7B LRR1 MAK16 MAP2K6 MAPK8 MAPRE1 MCM10 MCRIP2 MDH1 MEAK7 MECR MEOX1 METAP1 METAP2 MGST1 MICU1 MIGA2 MISO1 MKKS MMAB MNDA MOBP MORN3 MPG MRAP MRM3 MRPL28 MRPL52 MRPS28 MSLN MTCP1 MTRF1L MTURN NAE1 NANS NAP1L2 NCBP1 NCBP2 NDEL1 NDUFA2 NDUFAF7 NEK6 NIM1K NIP7 NPPA NR4A1 NSL1 OGA OTUB2 OXNAD1 P2RY12 PACSIN2 PAPSS2 PAXX PCGF5 PDE12 PDK3 PECR PEX11B PGD PHF20L1 PICALM PIGG PIGS PKM PKNOX2 PLAC8 PLEKHA3 PLXDC2 PNLIPRP1 POLR2J2 POLR2K PPHLN1 PPP1CA PRC1 PRCP PRNP PRR23E PRR30 PSMD7 PTGR3 PTPN1 PWWP2B RAB11FIP2 RAB13 RAB2B RAB5IF RAD51D RAP2B RASGRP2 RBIS RBP2 RHOQ RHPN1 RHPN2 RIGI RIMS3 RITA1 ROCK2 RPL30 RPS20 RPTOR RSRP1 RTL8C RTN1 S100A8 SAA2 SAMD10 SAMD8 SCML4 SERF1A SERPINB4 SERPINB8 SETMAR SIGLEC6 SLC1A6 SLC6A6 SMARCA5 SMUG1 SNAPIN SNRNP27 SNRPA SPATA24 SPDYA SPP1 SPTSSA SRPX SRSF8 STAP1 STARD4 STK17A STK39 STN1 STRIP2 STX3 STXBP1 SULT1B1 SYCE1 TAFA4 TAGAP TALDO1 TCEANC TEX30 TFF3 TLE5 TM4SF19 TMA7 TMED6 TMEM120A TMEM140 TMEM42 TMEM92 TNIP1 TOMM5 TPGS2 TPMT TPRA1 TRAPPC9 TRIM17 TRIM21 TRIM43 TRMT10B TSPAN4 UBD UBQLNL UCK2 UROS USP14 UTP4 UVSSA VAPB VMA22 VMP1 VRK3 WDR3 WDR33 XRN1 ZHX1-C8orf76 ZKSCAN7 ZNF343 ZNF346 ZNF593 ZRSR2 ZSCAN2
Column: mmc9.xlsx-S8-Unnamed_24

Genes (143): ABCF1 ADH1B ALB APMAP ARL6IP1 ARMC7 ATP2C1 ATP5F1A BAALC BCKDK BST1 C16orf86 C8A CAPN2 CARNMT1 CD36 CDC23 CDC7 CENPX CHEK1 CHRAC1 CISD1 COA8 COLEC10 CPNE2 CTDSPL CXCL11 DDB1 DECR1 DHRS1 DNAJB14 DYNLRB1 ELSPBP1 EPO FCGR3A GCC1 GCSAM GLIPR2 GLRX GRK2 GSTA2 GSTM5 H2AC6 H2BC1 H2BC21 H2BC5 H2BC9 HCCS HMGN2 HSD17B10 IARS2 IDH1 IFITM3 IFNA13 IFNA2 IL18RAP IL36G IMPA1 ITCH ITM2A KCNA2 KIF20A KIR2DL3 LCMT1 LIN7B MAP2K6 MAPK8 MCM10 MCRIP2 MDH1 METAP1 MISO1 MKKS MNDA MOBP NAE1 NAP1L2 NCBP1 NEK6 NIM1K NIP7 OGA P2RY12 PAXX PIGG PKNOX2 PLEKHA3 POLR2J2 POLR2K PRC1 PRR23E PRR30 PSMD7 PTPN1 RAB13 RAB2B RAP2B RBP2 RHOQ RHPN1 RIGI RITA1 ROCK2 RPL30 RTN1 S100A8 SAA2 SCML4 SERF1A SERPINB4 SLC1A6 SLC6A6 SNAPIN SNRPA SPATA24 STAP1 STARD4 STRIP2 STX3 STXBP1 SULT1B1 TALDO1 TEX30 TFF3 TLE5 TM4SF19 TMEM120A TMEM140 TOMM5 TPGS2 TRMT10B TSPAN4 UBD UCK2 UPP1 UROS UTP4 UVSSA VAPB VMA22 ZNF343 ZNF346 ZSCAN2
Column: mmc9.xlsx-S8-Unnamed_25

Genes (202): ACSM5 ACTRT1 AIRIM APEX2 APOBEC3H APPL1 ARHGAP12 ARHGEF5 AXL BEND5 BGN BLVRB BTC C18orf54 C9orf43 CACNB1 CAPN10 CAPRIN1 CAPZA3 CASP7 CAVIN4 CCDC32 CCDC42 CCT6B CD40 CD84 CDC42SE1 CDCA8 CDK2 CDKL5 CEP15 CHCT1 CKMT1B CLCF1 CLMB CNDP1 COPB1 CPB1 CSNK1E CSNK2A2 CSRP2 CTBP2 CTNNAL1 CTRB1 CTTN CXCL5 CYP2C8 CYP4A11 CYP4F11 DCAF4L2 DCAF5 DCTN6 DDX4 DIDO1 DUSP26 DUSP4 EIF4E2 ERAL1 F8 FHL5 FLCN FLT1 FUT1 GABARAPL2 GABRA3 GINS1 GJB4 GNA11 GPS1 GRB7 GRIA2 GSN GZMM HAS3 HAX1 HDGFL3 HLCS HOMER2 HOXA1 HRH1 HSD11B1 HSD17B3 HSPA1L ICOS IFIT2 IL18BP INPP5K JTB KCTD10 KEAP1 KIFC3 KLHL2 KRIT1 KRTAP26-1 LGALS3 LIMS1 LRR1 MAK16 MAPRE1 MEAK7 MECR MEOX1 METAP2 MGST1 MICU1 MIGA2 MMAB MORN3 MPG MRAP MRM3 MRPL28 MRPL52 MRPS28 MSLN MTCP1 MTRF1L MTURN NANS NCBP2 NDEL1 NDUFA2 NDUFAF7 NPPA NR4A1 NSL1 OTUB2 OXNAD1 PACSIN2 PAPSS2 PCGF5 PDE12 PDK3 PECR PEX11B PGD PHF20L1 PICALM PIGS PKM PLAC8 PLXDC2 PNLIPRP1 PPHLN1 PPP1CA PRCP PRNP PTGR3 PWWP2B RAB11FIP2 RAB5IF RAD51D RASGRP2 RBIS RHPN2 RIMS3 RPS20 RPTOR RSRP1 RTL8C SAMD10 SAMD8 SERPINB8 SETMAR SIGLEC6 SMARCA5 SMUG1 SNRNP27 SPDYA SPP1 SPTSSA SRPX SRSF8 STK17A STK39 STN1 SYCE1 TAFA4 TAGAP TCEANC TMA7 TMED6 TMEM42 TMEM92 TNIP1 TPMT TPRA1 TRAPPC9 TRIM17 TRIM21 TRIM43 UBQLNL USP14 VMP1 VRK3 WDR3 WDR33 XRN1 ZHX1-C8orf76 ZKSCAN7 ZNF593 ZRSR2
Column: mmc9.xlsx-S8-Unnamed_26

Paper: PMC12907111 (part 4 of 4)
